Source: Rummagene, which extracts columns of genes from supplementary tables. Genes are given as human symbols even where the study used another organism, and not in the table's order.

Genes (12): CCL2, CCL4, CHI3L1, CXCL10, CXCL9, ICAM1, IL10, IL13, IL18, IL1RN, IL6, MMP9
Column: AAS-69-0-s001.docx-1-Supplementary_Table_1b_11; AAS-69-0-s001.docx-2-Supplementary_Table_1c_11

Paper: PMC12150254
